Paper: PMC9037227
Source: Rummagene, which extracts columns of genes from supplementary tables. Genes are given as human symbols even where the study used another organism, and not in the table's order.

Column: TACS_A_2061592_SM1025.docx-3-Gene_symbol
Caption: Supplemental Material  Click here for additional data file
Genes (56): A2M ADCYAP1 ANKRD37 ARHGAP30 ASPN BST1 C1QTNF7 CCN5 CELF3 CFAP44 COL12A1 COL5A3 CPN2 CXCL5 DIO1 EMB F2RL1 FOXA2 FRMD4B GNGT2 GPRIN2 H2AC1 H2BC1 HAS2 HP HPSE IGFBP7 IL13RA2 IL6 KCNA1 LRRC15 MDH1B MFAP5 NDRG2 NOS2 NXF3 OVGP1 PDE4B PIWIL4 PLAC8 PNMA8A PRSS8 RARRES2 RASGRF1 RASL11A SCN2B SEZ6L SLC15A2 SLC2A3 SLC38A4 STEAP4 TNFRSF9 TNFSF11 TOPAZ1 VSX2 VWC2L

Column: TACS_A_2061592_SM1025.docx-4-Gene_symbol
Caption: Supplemental Material  Click here for additional data file
Genes (136): ACSL5 ACTG1 AGPAT3 AHNAK2 ALDH2 ANTXR2 APCDD1 ARHGAP24 ARHGAP6 ARL8A ATF5 ATOSB ATP6V0D2 ATP6V1C1 CAMK2N2 CAPN6 CCDC107 CCND1 CD200 CDH13 CDH26 CELA1 CHST11 CLDN1 CMTM3 COLEC12 CPE CSGALNACT1 CST6 DIPK1A DPP7 EDA2R EFNB2 EPHA7 EPS8 ETV1 EVI2A F3 FAM20C FEZ1 FGF1 FRMD4A FRRS1 FTH1 GAS1 GAS7 GASK1B GATA4 GJA1 GLMP GNS GPD2 GPRC5B GUSB HMGA2 HVCN1 IDUA IER2 IFIT3 IPO13 IRGM ITGA8 L3MBTL3 LAPTM4B LDHB LRRC4B MAN2A2 MAOA MEF2C MEGF10 MFAP3L MGP MMP14 MMP2 MXRA7 MYO5A NAGLU NCALD NCEH1 NDUFA8 NEU1 NPTXR NR2F1 NRP1 OAF ORAI2 OSR1 PARD6G PCDH17 PCDHGC3 PEG3 PHLDA3 PID1 PLAU PLP1 PLXNA2 PML PPARGC1A PRRG4 PSRC1 PTGR3 RGMB RTL8A SCAMP2 SCN1B SCRN1 SEMA5A SEMA6A SEPTIN9 SH3PXD2B SH3RF3 SLC25A5 SLC35F1 SLC48A1 SLC6A8 SLC7A11 SLC8A3 SNAI2 SORCS2 SORD SPARCL1 SPRY2 SRM SSPN ST6GAL1 ST6GALNAC4 STEAP3 SULF2 TAP2 TIMP2 TMEM63B TNFRSF12A TRPS1 TSHZ1 UAP1L1 UNC5C
